Paper: PMC10069868 (part 6 of 6)
Gene lists read by software from the paper's tables and supplementary files (Rummagene). Names were converted to human gene symbols, whatever the organism studied; row order is not kept.

Column: elife-79925-supp4.xlsx-supplementary_file_4e-gene
Genes (2451): AACS AARS2 ABCA10 ABCA2 ABCA5 ABCC3 ABCD3 ABCG4 ABHD10 ABHD3 ABHD4 ABHD6 ABI3BP ABRACL ACAD8 ACAN ACAP2 ACAT2 ACBD6 ACER3 ACKR2 ACLY ACO1 ACO2 ACOT13 ACOT7 ACOT8 ACOX1 ACSL4 ACSS1 ACTG2 ACTL6A ACTMAP ACTR2 ACTR3 ACTR8 ACVR2B ADAM15 ADAM28 ADAMTS10 ADAMTS14 ADAMTS15 ADAMTS3 ADAMTSL1 ADAMTSL3 ADCY4 ADCYAP1R1 ADGRA2 ADGRB3 ADGRG1 ADGRV1 ADH5 ADK ADORA2A ADPGK ADRM1 AFDN AFF1 AFF3 AFG3L2 AFMID AGAP6 AGMO AGPS AGT AGTR2 AGTRAP AHCYL1 AHR AHRR AIFM1 AIMP2 AKAP17A AKIRIN1 AKIRIN2 AKNA AKR1A1 AKT1 AKT2 AKTIP ALDH1B1 ALDH7A1 ALG3 ALKBH2 ALKBH5 ALKBH8 ALPK3 ALX1 AMBRA1 AMFR AMH AMMECR1L AMT ANGPTL1 ANGPTL4 ANGPTL7 ANK1 ANKDD1A ANKFN1 ANKH ANKLE2 ANKMY1 ANKMY2 ANKRA2 ANKRD13B ANKRD46 ANKS3 ANKZF1 ANLN ANO5 ANO6 ANO8 ANP32B ANTXR1 ANXA2 ANXA6 AOC2 AOX1 AP1B1 AP1G1 AP1G2 AP3M1 AP3M2 AP4M1 APBB1 APBB3 APCDD1 APEX1 APH1A API5 APIP APMAP APOL2 APOL3 APOLD1 APOOL APP APRT AQP3 ARAP1 ARCN1 ARF6 ARG2 ARHGAP17 ARHGAP18 ARHGAP24 ARHGAP42 ARHGAP44 ARHGEF19 ARHGEF26 ARHGEF33 ARHGEF35 ARHGEF37 ARHGEF5 ARHGEF6 ARID5B ARL4A ARLN ARMC7 ARPC3 ARRDC2 ARRDC3 ARRDC4 ARSB ARSD ASAH1 ASAP2 ASAP3 ASCC2 ASPHD2 ASPN ASTN2 ASXL1 ATAD3B ATF1 ATF3 ATG14 ATG4A ATG5 ATG9B ATIC ATL2 ATL3 ATN1 ATOH8 ATOSA ATOX1 ATP10A ATP2B4 ATP6V0D1 ATP6V1A ATP6V1C1 ATP6V1D ATP6V1E1 ATP6V1H ATP8B1 ATP8B4 ATRAID ATXN1L ATXN2 ATXN7L2 AXL AZGP1 AZIN1 B3GALNT2 B3GALT1 B3GAT3 B4GALNT3 B4GALT4 B4GAT1 BABAM1 BABAM2 BAG2 BAMBI BAZ2A BBS1 BBS2 BBS4 BBX BCAR3 BCAS2 BCAT1 BCCIP BCL2 BCL2L1 BCL2L11 BCL2L13 BCL2L2 BCL6 BCL7C BCORL1 BECN1 BEND5 BEND6 BEST1 BEST4 BEX1 BEX3 BEX4 BFAR BHLHE40 BICRAL BIN1 BIN3 BIRC5 BLOC1S6 BLTP1 BLTP3B BLVRA BLVRB BMP5 BMPR1A BNC1 BOLA2 BOLA2B BOP1 BPNT2 BRCA2 BRF2 BRI3BP BRSK1 BTG1 BTN3A1 BTN3A3 BUD13 C11orf68 C17orf58 C18orf54 C19orf44 C19orf47 C1QBP C1QL1 C1QL4 C1QTNF2 C1S C1orf122 C1orf54 C2CD2 C3orf70 C5orf15 C5orf22 C5orf24 C5orf63 C6orf89 CA5B CABIN1 CABYR CACNA1B CADM4 CALCOCO1 CALHM2 CALHM5 CALML4 CALN1 CAMK1D CAMK2B CAMSAP3 CAND2 CAPG CAPN10 CAPN3 CAPRIN1 CAPS CAPZA1 CAPZB CARNMT1 CASC3 CAV2 CAVIN1 CBL CBX5 CCDC110 CCDC117 CCDC141 CCDC170 CCDC171 CCDC181 CCDC190 CCDC80 CCDC85A CCDC86 CCDC88C CCM2 CCNB2 CCNB3 CCNC CCND3 CCNE1 CCNI CCNJL CCNK CCNL2 CCNY CCT3 CCT5 CD109 CD163L1 CD248 CD302 CD68 CD81 CD83 CDADC1 CDAN1 CDC14A CDC37 CDC42BPA CDC42BPG CDC42EP2 CDC42EP5 CDC45 CDC50A CDCA4 CDCA8 CDH2 CDH24 CDHR1 CDK10 CDK11A CDK6 CDK8 CDKN1A CDKN1B CDKN1C CDKN2C CDR2 CDV3 CEBPB CEMIP CENATAC CENPA CENPF CENPT CEP135 CEP164 CEP89 CERCAM CERS1 CFAP119 CFAP184 CFAP221 CFAP68 CFB CFDP1 CGREF1 CHCHD2 CHCHD4 CHCHD5 CHDH CHI3L2 CHKA CHKB CHLSN CHMP1B CHMP7 CHN1 CHP1 CHPT1 CHRAC1 CHRD CHST12 CHST15 CHTF8 CIB2 CILP CIMAP1D CIT CITED2 CITED4 CIZ1 CKS1B CLASP1 CLCN4 CLEC11A CLIC4 CLINT1 CLIP1 CLOCK CLPB CLSTN2 CLTA CLVS2 CMIP CMPK1 CMTM1 CMYA5 CNBP CNDP2 CNIH1 CNKSR1 CNNM1 CNOT1 CNOT10 CNOT12 CNOT8 CNPY2 CNTNAP1 CNTNAP2 CNTROB COA6 COBLL1 COL11A1 COL13A1 COL22A1 COL2A1 COL5A1 COL5A2 COL6A1 COL6A2 COL6A3 COL9A1 COL9A2 COL9A3 COMTD1 COPS4 COPS7B COQ3 CORO2B COX10 COX18 COX5A COX6A1 COX6B1 COX6C COX7A2 CPE CPM CPNE1 CPNE2 CPNE8 CPSF1 CPSF7 CPT1B CPXM2 CPZ CRACDL CRAT CREB3L1 CREB3L4 CREB5 CREBZF CRISPLD1 CRISPLD2 CRLF1 CRTC2 CRTC3 CRYAB CSAD CSDC2 CSGALNACT1 CSMD2 CSNK1A1 CSNK1G1 CSNK2A1 CSRNP2 CST3 CSTB CSTF2 CTAGE8 CTBS CTDP1 CTDSP1 CTDSPL CTF1 CTIF CTNND1 CTSF CTTN CTTNBP2NL CTU2 CX3CR1 CXADR CXCL13 CXCL14 CXCL16 CXXC1 CYB5B CYB5D1 CYB5R1 CYBA CYCS CYLD CYP11A1 CYP27C1 CYP39A1 CYP4X1 CYP51A1 CYP7B1 CYSTM1 CYTH3 DACH2 DACT3 DAPK1 DBF4 DBN1 DBNDD2 DCAF11 DCAF13 DCAKD DCLRE1B DCPH1 DCTN4 DCTN5 DCUN1D3 DCUN1D5 DDB1 DDB2 DDI2 DDX11 DDX21 DDX59 DEAF1 DEDD DENND2C DENND6B DEPDC5 DERA DGCR2 DGCR8 DGKA DGKD DGKE DGKH DGKQ DGUOK DHCR7 DHDDS DHRS3 DHX32 DHX38 DIAPH3 DIMT1 DIO2 DIP2C DLG3 DLG4 DLG5 DLK1 DLL1 DLST DLX2 DLX6 DMGDH DMWD DNAH1 DNAH11 DNAH6 DNAI3 DNAJB1 DNAJB14 DNAJB5 DNAJC15 DNER DOCK2 DOCK8 DOLPP1 DPAGT1 DPF2 DPH3 DPP3 DSC3 DSG3 DSTYK DTD1 DTD2 DTL DTX3L DUSP1 DUSP10 DUSP26 DUSP4 DUSP9 DYNC1I1 DYNC1LI1 DYNC1LI2 DYSF DZIP1L E2F3 EBPL ECH1 ECHDC1 ECM1 EDC4 EDEM2 EDNRA EEF2K EEPD1 EFCAB6 EFEMP2 EFHD1 EFNA5 EFNB2 EFS EHBP1 EHBP1L1 EHD1 EIF2AK1 EIF2B4 EIF2S1 EIF3H EIF3L EIF4A1 EIF4A2 EIF4EBP2 EIF4G1 EIF5A ELAVL1 ELOVL5 ELP3 EMB EMC1 EMC3 EMC9 EME1 EML1 EML3 EMX2 ENAH ENDOD1 ENO3 ENO4 ENOSF1 ENPEP ENPP5 ENSA ENTPD7 EOGT EPAS1 EPB41L1 EPB41L3 EPB41L4B EPHA4 EPM2AIP1 EPPK1 ERC1 ERCC1 ERCC2 ERCC6L ERCC6L2 ERFE ERG ERI1 ERMARD ERRFI1 ERVMER34-1 ESRRA ETF1 ETFB ETNK1 ETV6 EVA1A EVC2 EXOSC7 EXOSC8 EYA1 EZH1 EZH2 FAAP24 FABP3 FAF2 FAIM FAM107A FAM110A FAM110C FAM110D FAM111A FAM117A FAM135A FAM13A FAM156B FAM163B FAM168B FAM169A FAM171A2 FAM177A1 FAM193B FAM199X FAM20B FAM20C FAM229A FAM234A FAM53A FAM89A FAM89B FANCA FANK1 FARP2 FARSA FASN FASTKD5 FAT2 FAXC FAXDC2 FBXL4 FBXO22 FBXO28 FBXO41 FBXO5 FCHSD1 FCHSD2 FDX1 FEM1A FER FEZ1 FEZ2 FGD1 FGFR1 FGFR3 FGFR4 FGFRL1 FHDC1 FHIP2B FHL1 FICD FLCN FLRT2 FLVCR2 FMN1 FMOD FNDC5 FOCAD FOS FOSL1 FOSL2 FOXA3 FOXC2 FOXF2 FOXN2 FOXO6 FOXP1 FOXP4 FRAT1 FRMD6 FRRS1 FRS3 FRYL FRZB FSCN1 FSIP1 FSTL3 FTCD FTH1 FTL FTO FUOM FUT8 FUZ FXN FYRD1 FZD5 FZD7 FZD8 G0S2 G3BP2 GAB2 GAB3 GABARAPL1 GABARAPL2 GABRB3 GAL3ST4 GALK2 GALNT1 GALNT15 GALNT5 GAPVD1 GAREM2 GARRE1 GATAD2A GATAD2B GBA2 GCHFR GCSH GDA GDAP1 GDF15 GDPD2 GEMIN8 GFM2 GFPT1 GFPT2 GFRA2 GGACT GGT7 GHDC GHITM GIGYF1 GIGYF2 GINS1 GINS2 GIPC1 GIT1 GJA1 GLB1L2 GLDN GLI3 GLIS1 GLRX5 GLT8D1 GLYCTK GM2A GMPR2 GNAI1 GNB3 GNG7 GNPDA1 GNPTAB GNRH1 GOLGA1 GOLM2 GOT2 GPAM GPATCH2 GPC2 GPCPD1 GPNMB GPR107 GPR162 GPR17 GPR176 GPR37 GPRIN3 GPS2 GPSM2 GPX1 GRB14 GREB1L GRIK1 GRIK4 GRIN3A GRPEL1 GRSF1 GSAP GSC GSDME GSG1L GSK3B GSPT1 GSS GSTK1 GSTM1 GSTM3 GTF2A2 GTF2E1 GTF2F2 GTF2H2C GTF2IRD2B GTPBP1 GTPBP4 GTPBP8 GUCD1 GUF1 GULP1 GXYLT2 GYG1 GZF1 HACD2 HAPLN1 HAPLN3 HAPSTR1 HAS2 HBEGF HCFC1R1 HCN2 HDAC10 HDAC2 HDAC7 HDDC3 HDHD2 HDHD5 HEATR5A HECA HECTD2 HECW2 HELZ HERC5 HGF HGSNAT HHIPL2 HIC1 HIF1A HIF3A HINFP HIPK2 HK1 HLCS HLX HMG20A HMGB1 HMGB3 HMGCS1 HMGXB3 HMOX2 HNMT HNRNPA1 HNRNPH1 HOGA1 HOMER2 HOXB5 HP1BP3 HPCAL1 HPDL HPRT1 HPS4 HS3ST3B1 HSCB HSD11B1L HSD11B2 HSD17B10 HSD17B7 HSDL1 HSP90AA1 HSPA8 HSPA9 HSPB8 HSPD1 HSPE1 HSPH1 HTRA2 HTT HUS1 HYAL2 HYCC1 HYI ICE1 ID1 ID2 ID3 ID4 IDH1 IDI1 IER2 IER5 IFI16 IFI27 IFI27L2 IFIH1 IFITM2 IFITM3 IFT122 IFT52 IGF1 IGF1R IGF2BP3 IGIP IGLON5 IGSF10 IL12RB2 IL17D IL17RB IL17RD IL21R IL32 IL3RA IL4R IL6R ILK IMPA2 IMPACT INAFM2 INF2 ING4 INHBA INHBE INO80C INPP5A INPP5E INPPL1 IPO11 IQGAP3 IRAG1 IRAK2 IRF1 IRF2BPL IRS1 IRX3 IRX5 ISCU ISYNA1 ITCH ITGA11 ITGA2 ITGA4 ITGA5 ITGA6 ITGA9 ITGAE ITGB1 ITGB3 ITGB4 ITGB5 ITGB6 ITIH5 ITIH6 ITPR2 ITPRIP IVNS1ABP JADE3 JAKMIP3 JARID2 JHY JPH1 JUN KALRN KANK4 KAT2B KATNAL1 KATNBL1 KCNA4 KCNAB3 KCND3 KCNE4 KCNE5 KCNMA1 KCNMB1 KCNN4 KCNQ1 KCNS3 KCTD12 KCTD3 KDM1B KDM7A KIAA0232 KIAA0753 KIAA1671 KIDINS220 KIF16B KIF19 KIF1B KIF1C KIF24 KIF26A KIF2A KIF2C KIF4A KIFC2 KIRREL1 KITLG KLF10 KLF17 KLF4 KLHDC1 KLHL13 KLHL15 KLHL17 KLHL27 KMT2A KPNA1 KPNA3 KPNA6 KRABD2 KRABD3 KRAS KREMEN1 KRT15 KRT18 KRT19 KRT80 KSR1 LACTB LAG3 LAIR1 LAMA2 LAMTOR2 LANCL3 LAP3 LAPTM4B LAPTM5 LARGE2 LAT LATS2 LBHD1 LCAT LCOR LDB1 LDB2 LDHA LDHB LDLRAD4 LEFTY2 LEPR LGALS1 LHFPL2 LHPP LIG1 LIMK1 LIMK2 LINS1 LITAF LLGL1 LLGL2 LLPH LMAN2L LMBR1L LMCD1 LMLN LMNA LMO2 LMO4 LMOD1 LNX1 LONRF1 LOXL1 LOXL2 LPAR2 LPCAT3 LRCH4 LRP11 LRP1B LRPAP1 LRRC1 LRRC2 LRRC4B LRRC4C LRRC56 LRRC59 LRRFIP2 LRRN4CL LRSAM1 LSM3 LSMEM1 LTBP1 LURAP1 LUZP1 LXN LY6G5B LY6K LYSMD2 LYSMD4 MACF1 MADD MAEL MAFF MAGI2 MALL MALSU1 MALT1 MAML1 MAMSTR MAN1A1 MAN1B1 MANBA MANEAL MANSC1 MAOA MAP1LC3A MAP2K6 MAP3K7 MAP3K7CL MAP4K2 MAP4K3 MAP4K4 MAP7 MAP9 MAPDA MAPK1 MAPK11 MAPK12 MAPK13 MAPK1IP1L MAPK4 MAPK8IP1 MAPKAP1 MARF1 MARVELD1 MASP1 MAST1 MAST2 MAST4 MATN2 MBNL3 MC1R MCEE MCF2L MCM5 MCM7 MCMDC2 MCOLN2 MDH1 MDH2 MDM2 MDP1 ME2 ME3 MED10 MED13L MED14 MED21 MEF2D MEGF6 MELK MELTF MESP1 METRNL METTL17 METTL3 MEX3A MEX3B MEX3C MFAP3L MFAP4 MFGE8 MGAT1 MGAT4A MGP MGRN1 MICAL2 MICALL1 MIGA2 MINDY2 MINDY4 MIPOL1 MKI67 MLEC MLH1 MLKL MLLT3 MLXIP MMP14 MMP15 MMP2 MMS19 MORN1 MORN2 MOSPD3 MPHOSPH6 MPPE1 MPV17 MPZ MPZL1 MRAP2 MRAS MREG MRFAP1 MRGBP MROH6 MRPL13 MRPL19 MRPL28 MRPL37 MRPL40 MRPL52 MRPS27 MRPS30 MRPS6 MSC MSRA MSRB1 MST1 MSX1 MSX2 MT1E MT1M MT1X MTARC1 MTDH MTFMT MTFR1 MTHFR MTMR10 MTMR11 MTMR6 MTMR9 MTR MTURN MTUS2 MUC1 MUTYH MVB12B MX2 MXD3 MXRA7 MYBL2 MYCBP MYH11 MYH14 MYLIP MYLK4 MYO1D MYO5B MYO6 MYOCD MYOF N4BP2 N4BP3 NAA35 NAB2 NABP1 NACA NACAD NAGS NAP1L4 NAPA NAPG NARS2 NAT1 NAT2 NAV2 NCAM2 NCAPD2 NCAPG2 NCAPH NCBP1 NCF2 NCKAP5 NCMAP NCOA3 NCOA6 NCOR2 NDN NDUFA11 NDUFA8 NDUFAB1 NDUFAF5 NDUFB5 NDUFB7 NDUFV3 NEB NECTIN1 NEDD4 NEDD9 NEK2 NEK9 NELL2 NF2 NFAT5 NFATC2 NFATC2IP NFE2L1 NGDN NGEF NHERF2 NHP2 NHSL2 NICN1 NID1 NIN NINL NIPAL3 NKX3-2 NLK NLRC5 NMI NMT1 NMT2 NNT NOA1 NOC3L NOG NOL10 NOL4L NOL6 NOTUM NOX4 NOXA1 NOXO1 NPC2 NPIPA7 NPIPA8 NPIPB15 NPR1 NPW NQO1 NQO2 NR4A3 NRDE2 NRIP1 NRN1 NRXN3 NSD2 NSD3 NSDHL NSMF NTN3 NTNG2 NUF2 NUMBL NUP58 NUSAP1 NXF1 NXF3 NXPH2 NXPH4 OBSCN OBSL1 OCLN OCRL ODF2 OIP5 OLFM2 ONECUT2 OPHN1 OR2A7 ORC5 ORMDL2 OSBP OSBPL1A OSBPL8 OSBPL9 OSGEP OSR2 OSTF1 OTULIN OXCT2 OXER1 OXLD1 OXSR1 P2RX6 P3H3 P4HA3 PACS2 PACSIN2 PAG1 PAIP2B PAK1 PAK4 PANK4 PAPOLA PAPSS2 PARK7 PARP1 PARP11 PARP14 PARP16 PARP2 PARP3 PARP9 PAX2 PAXX PBK PBX1 PCDH18 PCDH19 PCDHAC2 PCDHGA10 PCDHGA11 PCDHGA12 PCDHGB6 PCDHGB7 PCGF5 PCID2 PCLAF PCMTD2 PCOLCE2 PCSK1N PCTP PCYT2 PDCD10 PDCD6 PDE1B PDE7B PDGFA PDGFC PDGFRL PDHA1 PDHX PDPN PDPR PDS5A PDSS2 PDZRN4 PEBP1 PELI3 PEX10 PEX19 PFDN1 PFDN6 PFKFB2 PGAM1 PGAM2 PGBD1 PGD PGGHG PGGT1B PGLS PGPEP1 PHAX PHC3 PHEX PHF19 PHF21A PHF21B PHKA1 PHKB PHLDA2 PHTF2 PI15 PICALM PIGF PIGG PIGN PIK3CB PIKFYVE PIM3 PINLYP PINX1 PIP4K2A PIP4K2C PIP5K1A PITRM1 PIWIL1 PIWIL2 PKD1L2 PKP3 PLA2G3 PLA2R1 PLAGL1 PLB1 PLCB4 PLCG2 PLCL1 PLCXD1 PLD1 PLEKHA6 PLEKHA8 PLEKHB2 PLEKHG2 PLEKHG3 PLEKHG5 PLEKHM3 PLEKHS1 PLIN2 PLK1 PLP1 PLPPR2 PLS3 PLSCR1 PLXNA1 PLXNA4 PMAIP1 PMEPA1 PML PMPCA PNISR PNMA8B PNO1 PNPLA6 PNPLA7 PNPO PODNL1 POGZ POLDIP2 POLE2 POLM POLR1A POLR1H POLR2G POLR2H POLR2J3 POLR3B POLR3E POMK PON2 POP5 POTEI POU2F2 POU3F3 PPA1 PPCS PPEF1 PPFIA4 PPFIBP1 PPFIBP2 PPID PPIL1 PPM1H PPME1 PPP1R12B PPP1R13L PPP1R7 PPP2CA PPP2CB PPP2R3C PPP2R5A PPP3CA PPP4R1 PPP6C PPRC1 PRC1 PRDM11 PRDX5 PRELP PRICKLE1 PRIMPOL PRKAB2 PRKCA PRKD2 PRKX PRMT3 PROB1 PROCR PRODH PRPF3 PRPF39 PRPF40A PRPF40B PRR12 PRR13 PRR14L PRR16 PRR5 PRRT2 PRRX1 PRSS35 PRTG PRUNE2 PSMA1 PSMB4 PSMB5 PSMD10 PSMD12 PSMD13 PSMD6 PSMD8 PSMD9 PSME1 PSME3 PSMG1 PSRC1 PTAR1 PTCD2 PTCHD1 PTGER3 PTGES PTGR3 PTH1R PTK2B PTOV1 PTP4A3 PTPA PTPDC1 PTPN1 PTPN21 PTPN3 PTPN9 PTPRF PTPRG PTPRZ1 PTRH2 PUDP PUM3 PUS7 PUS7L PWWP2B PXYLP1 QDPR QRICH2 R3HDM2 RAB11FIP5 RAB14 RAB23 RAB28 RAB29 RAB34 RAB3D RAB3IL1 RAB4A RABAC1 RABL2A RABL3 RABL6 RAD52 RAD54L RAE1 RAF1 RALA RALBP1 RALGDS RAMP2 RAN RANBP17 RANBP3L RAP2A RAPGEF2 RAPGEF4 RARRES2 RASA1 RASA3 RASA4B RASAL3 RASEF RASL12 RASSF3 RBBP4 RBFOX2 RBKS RBL1 RBL2 RBM12 RBM12B RBM14-RBM4 RBM15 RBM17 RBM43 RBM47 RBM4B RBMXL1 RBSN RC3H1 RCAN2 RCAN3 RCCD1 RCN3 RDX RECQL4 REEP3 RELT REPIN1 RER1 RFC4 RFT1 RFX2 RFX3 RGL1 RGPD8 RGS11 RGS13 RGS3 RGS5 RHOBTB3 RHOQ RIBC2 RIGI RIMBP2 RIMOC1 RIOK2 RLIM RNASEH1 RNASEK RND2 RND3 RNF144A RNF144B RNF145 RNF150 RNF157 RNF166 RNF168 RNF185 RNF212 RNF215 RNF217 RNF24 RNGTT RNPC3 RNPEPL1 ROBO2 ROCK1 ROCK2 ROM1 RORA RP1 RPF2 RPGRIP1L RPH3AL RPL22L1 RPL23A RPL26L1 RPL29 RPL39L RPL5 RPN2 RPRD1B RPRD2 RPS12 RPS17 RPS2 RPS27 RPS27A RPS6KA1 RPS6KA4 RRAD RRAGC RRAS2 RREB1 RRM2 RRP15 RRP9 RSAD1 RSL1D1 RSPH1 RSPRY1 RTCA RUMY2 RUNX1 RUSC1 S100A13 S100A16 S100A4 S1PR5 SALL1 SAMD11 SAMD4B SAMD8 SAR1A SASH1 SAT1 SAV1 SBDS SBK1 SBSPON SCAP SCARA5 SCARB2 SCARF2 SCD SCG5 SCIN SCN2A SCN2B SCN9A SCP2 SCRN1 SCRN3 SCUBE2 SCUBE3 SCYL2 SDC4 SDE2 SDHC SEC14L1 SEC14L2 SEC61A1 SEC61B SEC61G SECISBP2L SELENOI SELENON SEMA3E SEMA3F SEMA4C SEMA4D SEMA5B SERPINA1 SERPINA5 SERPINB1 SERPINE2 SERTAD2 SERTAD3 SETBP1 SETD1A SETD3 SETD7 SETMAR SFI1 SFRP2 SFRP5 SGCB SGCD SGK2 SGSM2 SH2D3C SH3BGRL2 SH3BP4 SH3BP5 SHANK1 SHC3 SHC4 SHF SHISA2 SHISAL2A SHMT2 SHPRH SHROOM2 SIAE SIK1 SIMC1 SIPA1L1 SIRAL2 SIRT3 SIVA1 SIX2 SIX5 SKAP2 SKIL SKP1 SLC11A2 SLC12A7 SLC12A8 SLC14A1 SLC16A1 SLC16A13 SLC16A2 SLC16A3 SLC18B1 SLC19A1 SLC20A1 SLC20A2 SLC22A17 SLC25A1 SLC25A24 SLC25A28 SLC25A32 SLC25A33 SLC25A34 SLC25A36 SLC25A37 SLC25A39 SLC25A43 SLC26A11 SLC26A4 SLC27A1 SLC29A4 SLC2A12 SLC2A4 SLC2A9 SLC31A1 SLC35A2 SLC35B2 SLC35D1 SLC35D4 SLC35E2B SLC35E4 SLC35F6 SLC37A1 SLC37A2 SLC38A10 SLC39A1 SLC39A10 SLC39A9 SLC43A3 SLC44A1 SLC45A3 SLC4A2 SLC5A12 SLC5A3 SLC67A1 SLC6A17 SLC7A1 SLC7A6 SLC9A9 SLC9D1 SLFN11 SLN SLX4IP SMAD4 SMAD9 SMARCAD1 SMG1 SMG6 SMIM3 SMIM5 SMO SMOX SMS SMUG1 SMURF1 SMURF2 SMYD2 SNAPC1 SNED1 SNF8 SNRNP25 SNRPC SNRPD3 SNTA1 SNX1 SNX15 SNX22 SNX29 SNX7 SNX9 SOCS1 SOCS2 SOD1 SOD2 SOD3 SORBS2 SORBS3 SORD SORT1 SOS1 SOX8 SP7 SPAG4 SPAG5 SPAG9 SPATA9 SPDL1 SPEG SPEN SPG21 SPINK9 SPINT1 SPINT2 SPMIP5 SPON1 SPON2 SPRED1 SPRY4 SPRYD7 SPSB1 SPTLC2 SPX SQOR SRA1 SREBF2 SRPX2 SRSF4 SS18L1 SSPN SSR3 ST3GAL4 ST3GAL6 ST6GALNAC5 ST6GALNAC6 ST8SIA1 STAG1 STAG3 STARD7 STARD9 STAT5A STIM2 STK24 STK36 STK38 STK39 STK4 STMN1 STON1 STOX1 STRBP STRIP1 STRN3 STS STUB1 STUM STX10 STX16 STX17 STX18 STX2 STX4 STXBP2 STYX STYXL1 SUGCT SUGT1 SULT1A1 SULT1B1 SUN2 SUPT20H SUPT3H SUPV3L1 SUSD1 SUSD6 SV2A SVIL SWAP70 SYCP2 SYNDIG1 SYNGAP1 SYNGR1 SYNPO2 SYT13 TACC2 TACC3 TADA2B TAF4 TAF6L TAF8 TAF9B TAOK1 TAS2R3 TAX1BP1 TBC1D13 TBC1D14 TBC1D24 TBC1D2B TBC1D9B TBCD TBL3 TBX3 TCEA3 TCEAL1 TCEAL5 TCF19 TCF25 TCF7L1 TCIRG1 TCN2 TCTA TEAD3 TENM3 TEP1 TESK2 TET3 TFAP2E TFAP4 TFG TFRC TGFB1 TGFB1I1 TGFB2 TGFBI TGFBR3 THBD THBS1 THBS3 THEMIS2 THOC1 THOC2 THPO THUMPD2 TIAM1 TIMM17A TIMM17B TIMM22 TIMM8A TIPE3 TK1 TLE4 TLR2 TM2D3 TM7SF3 TMBIM4 TMBIM6 TMCC3 TMED4 TMED9 TMEM106C TMEM117 TMEM119 TMEM123 TMEM127 TMEM131 TMEM134 TMEM135 TMEM140 TMEM150C TMEM151A TMEM170A TMEM171 TMEM18 TMEM181 TMEM184B TMEM192 TMEM200A TMEM216 TMEM220 TMEM230 TMEM231 TMEM25 TMEM254 TMEM263 TMEM268 TMEM35B TMEM37 TMEM39B TMEM42 TMEM43 TMEM45A TMEM53 TMEM59L TMEM63A TMPO TMT1A TMX1 TMX2 TNFAIP1 TNFRSF10A TNFRSF10B TNFRSF10D TNFRSF11B TNFRSF14 TNFRSF21 TNFRSF25 TNFSF12 TNIP2 TNKS TNKS2 TNRC6C TNS1 TNS3 TOB1 TOM1 TOM1L2 TOMM34 TOMM6 TOMM70 TOP1 TOP2A TOR2A TOR4A TP53I11 TP53I13 TP53I3 TP53INP2 TPCN1 TPCN2 TPD52L1 TPM2 TPMT TRAM2 TRAPPC1 TRAPPC2B TRAPPC2L TRAPPC5 TRIB3 TRIM2 TRIM3 TRIM35 TRIM52 TRIM65 TRIM8 TRIOBP TRO TROAP TSEN15 TSHZ1 TSLIG1 TSPAN1 TSPAN3 TSPAN33 TSPAN6 TSPAN9 TSPYL2 TTC39A TTLL3 TUBA8 TUBB3 TUBB4B TUBB6 TWF2 TWIST1 TWNK TXLNB TXNDC15 TXNRD3 TYMS TYRO3 TYW3 UAP1 UBA7 UBALD1 UBALD2 UBE2L3 UBE2L6 UBE2M UBE2O UBE2QL1 UBE2V2 UBE3B UBL3 UBL7 UBQLN1 UBR2 UBTD1 UBXN2A UCHL3 UCN2 UGP2 ULBP1 UNC5B UNC5C UNC5CL UNG UNK UPK1B UPP1 UQCC2 UQCR10 UQCRFS1 URB1 USB1 USO1 USP21 USP31 USP43 USP48 USP6 USP6NL UTP15 UTP20 UTP4 UVSSA UXS1 VAC14 VAMP3 VCF1 VCPIP1 VDAC3 VIPR1 VLDLR VMA21 VPS26A VPS28 VPS33A VPS37D VPS53 VPS9D1 VSIG10 VSIG10L VWA8 VWC2 WBP1L WBP2 WDFY1 WDFY2 WDR13 WDR19 WDR74 WDR77 WDR90 WDR91 WHR1 WNT16 WNT2B WNT5A WNT5B WRNIP1 WSB1 WSB2 WSCD2 WTIP WWP2 WWTR1 XAF1 XBP1 XPC XPO4 XRCC1 XRCC5 YDJC YIPF2 YJEFN3 YJU2B YOD1 YPEL5 YWHAG YWHAQ YWHAZ ZBED5 ZBTB1 ZBTB14 ZBTB17 ZBTB18 ZBTB2 ZBTB20 ZBTB21 ZBTB48 ZBTB7A ZC3HAV1 ZCCHC17 ZCCHC24 ZDBF2 ZDHHC12 ZDHHC14 ZDHHC18 ZDHHC3 ZFAND2A ZFAND6 ZFHX2 ZFP14 ZFPM1 ZFYVE16 ZMAT2 ZMIZ2 ZMPSTE24 ZNF100 ZNF106 ZNF146 ZNF160 ZNF182 ZNF185 ZNF217 ZNF24 ZNF251 ZNF274 ZNF3 ZNF318 ZNF331 ZNF34 ZNF362 ZNF367 ZNF383 ZNF384 ZNF397 ZNF423 ZNF431 ZNF438 ZNF444 ZNF460 ZNF462 ZNF48 ZNF513 ZNF517 ZNF540 ZNF57 ZNF575 ZNF627 ZNF680 ZNF688 ZNF696 ZNF703 ZNF706 ZNF738 ZNF76 ZNF775 ZNF785 ZNF813 ZNF821 ZNF827 ZNF843 ZNF91 ZNG1A ZNRF3 ZPR1 ZRANB3 ZSCAN23 ZSCAN26 ZSWIM9

Column: elife-79925-supp4.xlsx-supplementary_file_4f-GENEID; elife-79925-supp4.xlsx-supplementary_file_4f-Name
Genes (205): ATF6 ATF7 BACH2 BARX1 BARX2 BATF3 BCL6 BHLHE40 CEBPB CENPB CLOCK CREB1 CREB3L1 CREB3L4 CREB5 DBP DLX2 DLX5 DLX6 E2F1 E2F3 E2F7 EBF1 EGR1 EGR2 EGR3 ELF1 ELF2 ELK1 ELK3 EMX2 EN1 EN2 ERF ERG ESRRA ETV1 ETV3 ETV5 ETV6 FLI1 FOXA2 FOXA3 FOXC2 FOXF2 FOXM1 FOXO4 FOXO6 FOXP1 FOXP2 GATA2 GATA6 GFI1 GLI2 GLI3 GLIS1 GLIS2 GRHL1 HAND2 HES1 HES6 HEY1 HEY2 HIC1 HIF1A HINFP HLF HLTF HOXA10 HOXB13 HOXB5 HOXB6 HOXB8 HSF4 IRF1 IRF3 IRF6 ISL2 KLF10 KLF17 KLF2 KLF4 KLF5 LBX2 LEF1 LMX1B MAFA MAFF MAFK MEF2A MEF2C MEF2D MEOX2 MNT MSANTD3 MSC MSX1 MSX2 MXI1 MYBL1 MYBL2 MYC MZF1 NFAT5 NFATC1 NFATC2 NFATC4 NFE2L1 NFE2L2 NFIB NFKB1 NFKB2 NFYB NKX3-2 NR1D1 NR1I2 NR2F2 NR3C1 ONECUT2 OSR1 OSR2 PBX1 PBX2 PITX3 PKNOX2 POU2F2 POU2F3 POU3F1 POU3F3 POU6F1 PPARD PPARG PRDM4 PROX1 PRRX1 RELA RELB RFX1 RFX2 RFX3 RREB1 RUNX1 RUNX2 RUNX3 SIX1 SIX2 SNAI1 SOX12 SOX15 SOX18 SOX8 SOX9 SREBF2 STAT1 STAT6 TBX18 TBX19 TBX2 TBX20 TBX3 TBX6 TCF3 TCF4 TCF7L1 TEAD1 TEAD2 TEAD3 TEAD4 TFAP2E TFE3 TFEB TGIF1 THAP11 TWIST1 VAX2 VEZF1 XBP1 YY1 ZBED1 ZBTB14 ZBTB18 ZBTB7A ZBTB7B ZBTB7C ZEB1 ZEB2 ZFP42 ZIC4 ZIC5 ZNF136 ZNF24 ZNF274 ZNF354C ZNF382 ZNF384 ZNF449 ZNF460 ZNF467 ZNF519 ZNF528 ZNF675 ZNF682 ZNF692 ZNF711 ZSCAN29

Column: elife-79925-supp4.xlsx-supplementary_file_4g-Unnamed_2
Genes (72): ATF7 BARX2 BATF3 DBP DLX5 EGR1 EGR2 EGR3 ETV1 ETV3 ETV6 FOXA2 FOXA3 FOXC2 FOXF2 FOXM1 FOXP1 FOXP2 GATA6 HES1 HEY1 HEY2 HLF HOXA10 HOXB13 IRF1 IRF3 KLF10 KLF17 KLF2 KLF4 KLF5 LBX2 LEF1 LMX1B MAFF MEF2A MEF2C MEF2D MEOX2 MSANTD3 MXI1 MYC NFAT5 NFATC1 NR3C1 ONECUT2 OSR2 POU2F2 POU2F3 POU3F1 POU3F3 POU6F1 PRDM4 PRRX1 RFX3 RREB1 SNAI1 SOX15 SOX8 SREBF2 TBX18 TBX3 TCF3 TCF4 TWIST1 VAX2 ZBTB14 ZBTB18 ZEB1 ZEB2 ZNF460

Column: elife-79925-supp4.xlsx-supplementary_file_4h-Unnamed_2
Genes (86): ATF7 BACH2 BARX2 BATF3 CEBPB CREB1 CREB3L4 DBP DLX5 E2F3 EGR1 EGR2 EGR3 ELF1 ELF2 ELK3 EMX2 ETV1 ETV3 ETV5 FLI1 FOXA2 FOXA3 FOXC2 FOXF2 FOXM1 FOXO4 FOXO6 FOXP1 FOXP2 HEY1 HEY2 HIC1 HOXA10 HOXB13 HOXB5 HOXB8 IRF1 IRF3 KLF10 KLF17 KLF2 KLF4 KLF5 MAFF MAFK MEF2A MEF2C MEF2D MEOX2 MNT MXI1 MYC NFAT5 NFATC1 NFATC2 NFATC4 NFE2L1 NFE2L2 NFKB1 NR3C1 PBX2 POU3F1 POU3F3 POU6F1 PRDM4 RELA RFX1 RFX2 RFX3 RREB1 RUNX1 RUNX2 RUNX3 STAT1 TEAD1 TEAD2 TEAD3 TEAD4 TFAP2E THAP11 ZBTB7A ZNF24 ZNF384 ZNF460 ZNF711

Column: elife-79925-supp4.xlsx-supplementary_file_4i-Unnamed_2
Genes (85): ATF7 BACH2 BARX2 BATF3 CEBPB CREB1 CREB3L4 DBP DLX5 E2F3 EGR1 EGR2 EGR3 ELF1 ELF2 ELK3 EMX2 ERF ERG ETV1 ETV3 ETV5 ETV6 FLI1 FOXA2 FOXA3 FOXC2 FOXF2 FOXM1 FOXO4 FOXO6 FOXP1 FOXP2 HEY1 HEY2 HIC1 HOXA10 HOXB13 HOXB5 HOXB8 IRF1 IRF3 KLF10 KLF17 KLF2 KLF4 KLF5 MAFF MAFK MEF2A MEF2C MEF2D MEOX2 MNT MXI1 MYC NFAT5 NFATC1 NFATC2 NFATC4 NFE2L1 NFE2L2 NFKB1 NR3C1 PBX2 POU3F1 POU3F3 POU6F1 PRDM4 RELA RFX3 RUNX1 RUNX2 RUNX3 STAT1 TEAD1 TEAD2 TEAD3 TEAD4 TFAP2E ZBTB7A ZNF24 ZNF384 ZNF460 ZNF711
